Paper: PMC4406218
Gene lists read by software from the paper's tables and supplementary files (Rummagene). Names were converted to human gene symbols, whatever the organism studied; row order is not kept.

Column: 13071_2015_Article_844.nxml--Unnamed_0
Caption: Six datasets of multi-sample analysis in pair-wise comparison between groups were obtained. They were **3**  Common thirty-five genes differentially expressed in the 3d vs. 0d, 30d vs. 0d and 60d vs. 0d comparisons3d vs. 0dLOC100028054-SLC9A3R2SCN8ALOC100057304RXRBNUDT14B4GALT2ABCB9KLK10SLC28A1C7H5ORF24LOC100155914MCP1SMAD4ZNF330SEPT7COMMD4
Genes (13): NHERF2, B4GALT2, CCL2, SEPTIN7, SMAD4, NOAZFP, RXRB, KLK10, ABCB9, NUDT14, SLC28A1, COMMD4, SCN8A
